Paper: PMC11180201
Gene lists read by software from the paper's tables and supplementary files (Rummagene). Names were converted to human gene symbols, whatever the organism studied; row order is not kept.

Column: 41598_2024_Article_64712.nxml-Table_7-AVE
Genes (6): ATP5PF, F2, F3, F5, F7, F8
